Paper: PMC4840528
Gene lists read by software from the paper's tables and supplementary files (Rummagene). Names were converted to human gene symbols, whatever the organism studied; row order is not kept.

Column: etm-11-05-1734.nxml--Gene
Caption: the ligated group (Fig. 3). These five common DEGs were identified as downregulated genes (**Table I**)  Expression levels of five common differentially expressed genes the in aorta ligated operation group were calculated, as compared with the sham operated groupAKIP1ANKRD23LTBP2TGFB2TNFRSF12A
Genes (5): AKIP1, ANKRD23, LTBP2, TGFB2, TNFRSF12A
